Paper: PMC8244196 (part 2 of 4)
Source: Rummagene, which extracts columns of genes from supplementary tables. Genes are given as human symbols even where the study used another organism, and not in the table's order.

Column: 12906_2021_3340_MOESM6_ESM.xlsx-Centrality_Analysis-Unnamed_9
Genes (824): VRK1 FANCG STMN1 SMC3 ERCC6L HSPA13 HSPBAP1 MID1IP1 PRKDC LPIN1 RABGGTB TMEM41B KRCC1 COX7A2L CDKN1A PTBP1 DHFR LAMC1 SPAG5 BCOR FDXR BACH1 RRAGC MCM7 EIF4EBP1 DTL ITGAE PCLO AURKA ITPKC PSMC3IP FBXO42 PYGB SDC1 NOLC1 S100P HADH IL6R SLC38A7 CCDC86 DDX23 TOPBP1 CCNE2 CCNB1IP1 TRIM16 CKAP2 NEDD4L ABHD11 ORC1 DNAJC10 CTNNAL1 UBE2C WBP2 TXNRD1 RECQL4 TCF3 SPC25 CEP55 WEE1 TBC1D16 ERCC8 GAB2 PSRC1 KDM5B PLK1 CAMLG SMYD2 MCM4 APH1B GRB10 LYRM1 DSN1 SUPT16H GPC4 TOP2A PPM1F TPX2 CDCA4 PTPN4 BCL6 H4C8 LRPAP1 DUSP5 RFC3 THBS1 NCAPG2 MAP1LC3B PRIM1 SP100 C11orf71 TARS1 EZH1 BET1 ZNF165 CDC45 CBX5 CHEK2 PIGN SCD MFF CLCN7 APOBEC3B DCLRE1B CELSR1 RAD9A KIF2C STN1 PBRM1 NUP107 TELO2 TACC2 KIFC1 CDC6 ZNF227 NASP AHR KIF20A DUSP7 LIPG MAP1B MACF1 THBS3 DUT HOXC4 RAD54B PER2 TRIM14 EED HSD17B8 KATNB1 KLF4 RABL3 SLC12A2 H2AX ALDH7A1 SMC4 DSCC1 HAUS7 IFIH1 RBKS APEX2 TCOF1 TPST2 CAMK2N1 LIMA1 GRB7 MYBL2 PLXNA3 PDS5B PALLD PBK MRTO4 NCAPD3 SSRP1 DACH1 PIK3R2 PLCXD1 PLK4 PLXND1 KIF14 EFHD2 NUPR1 CDK2AP1 ID1 DYNLT3 NR1D2 KCTD15 TBC1D30 TNFRSF21 MCM5 AAK1 PPIH CCND3 NUP160 CCDC90B DGKZ ALAS1 SLC3A2 ARHGAP26 TRA2A IMPA2 MCM3 CEP76 PDZD8 CENPN GADD45A RPS6KA5 KCNK1 HNRNPL ESYT1 RAB29 NCAPD2 PMEPA1 DDX52 HNRNPDL SF3B3 FAM13A DHTKD1 CEBPG COQ8A UNC5B ITCH GCLC CDK2 XRCC3 IFNGR1 GNE CENPM EPRS1 PECR PRSS8 TMCC1 RBM25 WIPI1 DTYMK NREP TBC1D15 MAPK6 TECR MLLT10 ARMCX3 VEGFA RMI1 CLN6 BCL2L2 KLF6 VWA1 ENPP1 CCDC15 ACOT13 CTSB SESN1 OPTN SRSF6 CAST ARPC1B DNAJC9 GAS2L1 KCNAB2 LMNB1 LSM2 PIMREG FOSL2 APP POLD1 GPN3 POLR2L OIP5 SEL1L NUP85 HJURP CBX4 ESRP1 VLDLR CPSF4 BID SMC1A CALCOCO1 CTSC CBLB KIF5C TFE3 RNF114 CDT1 SLC38A6 PRNP KIF18B GOLGA5 MCM6 TPI1 NHERF2 TAF5 HTATIP2 GUCY1A1 SLC39A4 MED8 FBXO5 AGO3 ZNF277 RCN1 SMC2 PFKL SKP2 GLRX EGLN3 CDCA3 KIF18A BCL2L13 MRPL16 TBL1X SEPHS2 PMPCA FTL TRAM2 GMNN MYB ULK1 MAFG AR STX3 ZNF292 CHIC2 TCEA1 CSRNP2 JAG1 FBXW7 DLGAP5 RIBC2 RUFY2 MRPS2 KIF15 POLR3K GCLM PBX1 KIFAP3 MSH2 SRSF3 PIK3C2B LRRC31 SIVA1 BIRC5 LIPT1 EEIG1 DNA2 NUBP1 R3HDM2 TRIB3 TACC3 HMMR KIF11 PLPP3 GOT1 SEL1L3 UNG GINS3 DONSON PRKAA1 PRC1 GTF2IRD1 ATF4 RFC2 ZWILCH IGF2R MSMO1 MTCL2 COQ2 ANKRD12 KIAA0930 PTEN MLLT11 TTLL7 KLHL21 TMED5 NOP14 PKM ABCC3 SLPI HMGCS1 DDIT4 CAP2 GGH ITPR1 PIR FN3KRP EDEM1 GM2A XPOT LY6E MTHFD2 MRPL12 HAT1 CCNB2 BRWD1 ADAM15 FANCI ASNS SDC2 ESR2 IFRD1 ASPM PGM3 NAAA MIA3 GTPBP2 NUP155 RPA3 CTDSP1 TRIB2 SVIL GEMIN4 POLR2D PMF1 CPAP FGF13 EPN3 SLC31A1 TRAF5 SAV1 GLI3 BUB1B WASHC3 TUBG1 MCM10 MACROD1 VIPR1 CD55 AGAP1 TOM1L1 TMPO CTH FDFT1 MTHFD1 PLCH1 DDX60 CASP9 CLIC4 ECHS1 BLM SIX2 PARPBP GABARAPL1 CLCN3 RACGAP1 MCMBP PCGF1 TROAP RNASEH2A IFITM2 PRPF4 LDLRAD4 VPS41 CEP192 UBFD1 CDC25A TAGLN2 NDC1 ELAVL1 CNP PCK2 ALDH3A2 GOLPH3L TMT1A ASF1B TUBB2A HMGB1 NAGK AURKB RRM2 ZFAND5 PKMYT1 RNF14 PIAS1 RTF1 SLC1A4 TGIF1 CHAF1A ADGRL1 DFFB STIL SIRT5 TBC1D4 RAD51AP1 PHYH EDEM2 HERPUD1 GNPDA1 ZWINT CDC7 CENPU YIPF2 ATOSB RAB27A OGFOD3 MEF2D WDHD1 AARS1 NUP188 SLBP IFIT5 RFWD3 EFHD1 NFE2L1 RAD51 DHRS11 ZNF395 MCCC2 LIG1 FAR2 CHEK1 GFPT1 FANCA PRSS16 EPHA4 ING2 NAGA ZNF33B RMND5A CENPE PAWR CENPB PRRG4 SOCS2 FXR1 CPE RANBP1 LAS1L PIAS3 SMAD6 DCPS PASK ANKLE2 CCDC93 TULP3 DNMT1 OXCT1 LRP5 ADCY3 RUSC1 RPA2 NMU FOXM1 CASP4 SIAH1 PTPN14 CREM KANK2 DCTPP1 RRM1 MCM2 AUTS2 FOXRED2 ASS1 TXNIP MAP4 PCNT CDKN2C FTH1 DNAJB9 CENPI WARS1 MIS18A SMTN FIRRM WDR13 RBCK1 TSPYL2 MAGED2 IL17RB ADGRG1 PPP1CA LMNB2 TTLL12 IDH3G SRSF10 THAP11 CNN3 PPP1R15A KIF20B OAS3 ESPL1 IFIT2 WDR76 ABHD4 GPSM2 PDK3 GLMN ZFAND3 NFIL3 ATF6 TEAD4 MYO19 KLHL12 NCKIPSD IER3 UBR7 ZFP36L2 ARHGEF2 TRIB1 PELO ENTPD6 SLC48A1 CALML5 EXOSC2 RRP1B HYOU1 LETMD1 MTF2 NUP58 STX5 POLR1C INTS1 POLE UPF3B CDC25C NCOR2 ATP2B4 NCAPH BARD1 TNFRSF10B TES NAT9 GTF3C3 SLC36A1 TTC1 KDM6B BBIP1 TYRO3 CDC42EP4 DOCK2 SLC2A10 PHF11 ACD DNMT3B E2F8 PHGDH MELK PDZD2 CNNM3 NEU1 AMOTL2 SIN3B TTK CALU ACADVL NUSAP1 PXMP4 YIPF5 PLOD3 TFDP1 NFATC2IP HELLS SHCBP1 ZFAND1 MSH6 KCNS3 CCSER2 CTBS SLC7A1 EPB41L2 EXO1 DCLK1 BCL7C SETBP1 CTSL LIMCH1 CTPS1 NCAPG RB1CC1 GABBR1 IL1R1 RIOK3 GINS2 PPP2R1B HLCS FECH NPIPA1 POLD3 RIT1 TSC22D3 MXD3 UCHL1 RAD1 KIF4A POLE2 MUS81 PCLAF SLC9D1 SMAD7 KIF3A INTS6 ZNF174 IARS1 ACP6 PRPF31 TYMS KIZ HMOX1 CLIP1 RFC4 FKBP5 DBF4 ENOSF1 HP1BP3 APBB2 GNB1L BRF2 USP25 POLR1G RETREG1 ATAD2 TK1 RPA1 VAT1 ATF3 STC2 CD47 HSPA5 PSAP ADISSP TMEM80 CCNA2 PRKCH USP3 TIMELESS PDZRN3 FERMT2 SRSF7 TSPAN9 DNAJB2 FEN1 SHMT2 OTUB2 NUP93 DCAF15 ADAM17 MOCOS ARHGEF5 RAB1B NFS1 ICMT OASL CXCR4 OSTM1 MIA2 HBP1 E2F1 CCNF WBP11 TRIP13 SHQ1 PPIF RRAGD NEMP1 NDC80 F7 COMMD4 KIF1B TMEM109 SSX2IP ABCC1 COTL1 DDX10 CASD1 SLC7A5 CDCA8 POLA1 BCL2L1 WDR41 CDK1 TPP1 BORA SLC39A14 NPR3 LONP1 EFHC1 DDIT3 ARHGDIB SLC25A10 TIPIN IDH1 ANKRD11 TRIM25 ANKMY2 CENPF RCC1 NUP205 NOC2L SUV39H1 WDR45 DYNC1H1 PCNA GULP1 FNDC3A GDF15 FADS3 CBS HCFC1 GADD45G MDFIC SNRNP35 SLC25A36 NET1 CCNB1 SNRPD1 TRIM2 BUB1 CLGN GINS1 CCNE1 YPEL5 H2AZ2 SQSTM1 INSIG1 SPATS2L NUCB2 CDC42EP1 MYH10 CUL7 OSGIN1 TSPAN3 CEBPB SNTB2 IGFBP3 CDK5RAP2 NSD2 JRKL LDLR CKLF DHX9 RHOQ DDX11 FANCE NQO2 DDX54 RASSF7 SPDL1 BRIP1 POLA2 LRRC8D COL1A1 BTN3A3 PEG10 MKI67 RNF41

Column: 12906_2021_3340_MOESM6_ESM.xlsx-Centrality_Analysis-Unnamed_13
Genes (541): HERC1 ACACB KLHL29 DIAPH3 PIM2 BCL2L11 RALGPS1 SORCS2 APH1B TNS3 AP3B1 ARFGEF3 OSBP2 ZMIZ1 MARCKSL1 FOS SH3GL2 WWP2 NCOA1 CDYL ZDHHC14 GULP1 R3HDM1 MERTK MFAP3 HPCAL4 DMWD DDX46 MSRB3 CLASP1 WARS2 DCAF6 PFKFB2 ENAH CLEC16A XRCC5 SH3GL3 LIMCH1 DDX10 PRKCE CDKN1A CDH2 EXT1 FUT8 ATP7B S100P PLEKHO1 TSPAN9 AIG1 ATF3 FARP1 PDSS2 PRKDC ZMYM4 LGMN UTRN TMEM222 IRS1 HERC4 PTGS2 SMARCD3 DTD1 TENT5C CHCHD3 LRCH2 SLC39A11 KIAA1328 PKP4 COPG2 MGMT VPS8 SUCLG2 LDLRAD3 JARID2 CCDC127 UBE4B ARHGAP22 KATNIP RETSAT TLN2 ST3GAL1 SLC39A10 COL5A1 PCBP3 QTMAN LRBA CC2D2A CDK6 DOCK1 DHDH MSRA FRMD6 MCPH1 SNTB1 HSPA5 TBC1D2 SYTL2 RNF216 ARSJ COL4A5 DOCK5 CMTM8 DIP2B FTO RASL11B ZBTB44 DLC1 EPHX1 SH3RF3 BEX2 ZHX2 SLC41A1 PIK3CB MAP3K4 ANKRD11 PLOD2 TSC22D1 RRAD ZNF532 PTPRM CASK ARHGEF3 MAP2K5 EYA4 ATF6 TCF12 EPHB2 ITPK1 ECE2 ITPR2 EIPR1 NR4A2 SIL1 LRRC8E ZNF580 UBE2L3 MBNL2 MT1X TSC22D3 ITSN1 SMYD3 HCST LAMC1 INTS9 OLIG2 MBP CREB3L2 CAMK2D AKR1C4 DIP2C CNOT1 CARMIL1 ADAM23 PKP2 DYRK3 PIGU DOCK11 EPS15 TGFB2 GRB10 ITCH IFT70A WDR70 ATP5MK PPM1H AMPH PAM EHBP1 UBE2E2 ANO6 KHDRBS3 HBEGF CEP350 KAT2B SNX29 TYW1B PDE9A RBM47 DLG1 PHACTR2 P2RY11 PIGN EGFR BCL2L1 ABTB2 RAB28 ENO3 TGFBR2 PLA2G4C DNAJC15 ANTXR2 PRORP ERN1 APP ABCD1 PAFAH1B1 ATG7 PBX3 PRKD1 GPRC5C CTPS2 PLEKHA2 PLCL2 HEY2 VASN TRIM65 XPR1 ATMIN RNF144A MEIS2 COG5 WDR45 GPNMB LRRK1 SLC2A1 TOR1AIP2 MYCBP DDN CKB ZSWIM6 TMEM108 RNF122 GBE1 NPTX1 ADGRG6 GPHN TMEFF2 INVS CAMLG ZBTB20 FARS2 FOSB PCK2 MAP4K4 PPP2R2C SCMH1 FEM1B FAM184A UBFD1 DUSP10 CTNNBL1 TCEA2 AKAP13 PRKCA LFNG CYFIP2 LARGE1 SPATA6 MSI2 NHS NKX2-5 PIP4K2A TSPYL2 MT1F ATP9A HPCAL1 ABLIM1 CHD9 RHOT1 EXOC6 POLR3B KRT80 LYPD6 GNG12 CDC42BPA IGF2BP3 GSK3B ACBD6 WAS ZNF397 CPNE8 TULP4 CAPSL RSU1 CHCHD6 INPP5A GCNT3 FYN SH3RF1 RHOB SLC25A25 MAFB SORT1 DOCK7 TYW1 LMBR1 PLXDC2 STK39 ADCY1 HSPB8 SRGAP1 TRIM25 ARFGEF1 DTNA ABCC4 ST7 RUNX1 GYG2 COMMD10 NEDD4 MIPOL1 EVL SH3KBP1 RAPGEF6 CYP1B1 MCEE MYO9A ID2 LRIG1 HNRNPL ST6GAL1 RAPGEF2 RTN1 SSH2 PELI1 SLC23A2 AGTPBP1 TRIO NPL ELOVL6 MAPKAP1 KIAA1671 HS2ST1 TBL1X DNASE1L1 VPS18 THAP10 SLC44A1 LPP TRAPPC9 PELI2 BBX UBR3 SLCO3A1 FMNL2 CTSF WDR7 TMEM91 RALGAPA1 TMEM131 TBL1XR1 NAV1 ANKS1A DCBLD2 ZNF609 NEK1 NFIA SND1 FNDC3B TNC MAP2K4 PXDN TRAK1 REEP1 MLLT10 POLA1 OSGIN1 KCTD13 CRY2 USP9X SHBG EYA3 SLC30A3 PLCG2 FER AOX1 ANKRA2 BCAR3 IMMP2L SERPINB2 COBL UST MBNL1 FBXL7 KANK1 FGFR3 ZP3 PPARG H2BC12 IL11 CAP2 NXN MYLIP PLD1 GPATCH2 TRAF1 RETREG1 ENOX2 HSPA2 ZNF827 ZZEF1 BABAM2 KANK4 TRERF1 ASAP1 TXNRD1 STEAP2 ELAVL1 MAP3K20 TANC1 BTG2 KLHL21 ACACA FRYL ITFG1 MAN1C1 DYM POLR2A MAOA PHF21A COMMD1 QKI TRIM44 ZNF768 KLHL15 RBMS1 KIFAP3 SLC4A7 SEMA4D TUBB2B BMPR2 COP1 MYOF ASCC3 KLHL13 STIM1 SRGAP2 UVRAG EXT2 FAM13B PDE1C SNAP91 PTPRK PCCA SERTAD1 RNF103 DCLK2 MAP1S CDKN2B SVIL NSMCE2 COBLL1 DENND1A RPS6KA2 CDH11 EPB41L5 H2BC5 NME7 NBAS TCEAL2 ETV6 HLA-DMA RNGTT GLI2 CDH13 GAA DOCK10 SLU7 GNAQ CMIP AFAP1 POMZP3 PCSK5 NFIB FAM53C CAV1 SPATS2L EXOC4 SRBD1 KCNMA1 NOVA1 JAZF1 H2AC18 RFTN1 GFOD1 HERC2 GPR3 ARID2 TFPI ZNF277 PHKB SPOCK1 MTSS1 WWC1 FHOD3 USP6NL ARHGAP10 NASP CYP1A1 CEBPA GNA12 NXF1 ATXN2 IGF2BP2 RASA1 EML1 SAMD4A ASAP2 PTPRE TSPAN5 ACTA2 RAI14 PTK2 PPP3CA ZNF467 TRIM2 CDKAL1 FLNB CPEB3 MYO5A HOXB7 CRADD TMED10 CRIM1 TBC1D22A FAF1 ELP4 IPO11 NAV2 THADA DOCK9 ASGR1 MED27 FCHSD2 BCAT1 ABCA1 NEDD4L MYCBP2 ZFHX3 AGPAT4 IRF7 STK3 EFHD2 HIPK2 ESR2 ATG10 ZNF213 TTC27 DYNC2I1 TOX2 SIK3

Column: 12906_2021_3340_MOESM6_ESM.xlsx-Centrality_Analysis-Unnamed_17
Genes (968): NDRG3 VAMP8 DENND11 ATF4 NFE2L2 RRAGA VGF ZFP82 KCTD5 FHOD3 TRIB2 DUSP10 LETM2 DLL1 LMNB2 MIS18BP1 NDP NFIL3 PRR5L CCNL1 SNAI1 IER2 PPP1R11 ANKMY2 LAMB1 PTGR1 RGS16 TPP1 POLR2A PRKAB1 CRY1 CYP1B1 TXNRD1 SLC1A5 DNAJB9 MILR1 CDK1 COQ2 RAC2 ZBTB5 UHRF1 PDE7B SMARCA1 UBFD1 CCDC174 H1-0 AKR7A2 OSER1 UBAP1 PLXNA1 IFITM3 BCL2L11 CEP192 COL5A1 C2CD2 SAP30BP NGFR POLE2 ZNF234 UQCRC2 MMD CEP95 PSPH AFAP1L2 FSTL3 RASL11B NAV1 BTG2 SMYD3 H4C5 GSTK1 AP3B1 YTHDC1 DNAJB2 NREP INPPL1 METTL22 GOLGA3 FAM111A SERTAD4 TRAPPC12 FANCE ATOSB ETV6 CERS6 RYBP PTPRF GLG1 PXDN ID2 CDK2 CAD GNL2 ID3 H2AX CD58 ZFAND3 MT1X CDK7 BCL6 MXD3 TGM2 C18orf21 HBP1 ZYG11B HSPA1A FANCG DUS3L TNFRSF14 MYO5C ZBTB17 CARD10 CHST15 LAMB2 MED6 EXOC2 KLF10 H2AC6 C2orf42 IRF2BPL OTULIN AKAP8L M6PR PRRC1 BMAL1 C19orf25 DYNC2I1 JADE2 PURB TNFSF10 CAV1 SH3GLB2 CSNK1G2 TTYH3 KLHL21 CDKN1A ZBTB40 ZNF845 LAMA5 GALC SERPINE2 SRXN1 PSMB10 LAPTM5 DPY19L1 LONRF3 CPNE3 NOTCH1 RMND1 H2BC17 TMEM237 ASB9 SYTL4 HELQ EP300 CD47 JMY INTS10 EIF4A2 FHL3 KHDC4 LYSMD2 GADD45A IKBKG ADRM1 RBM42 PHPT1 H4C14 AXL CCDC93 BTN3A2 TBC1D15 GADD45G HDAC1 S100P MICA DSG2 MAP3K14 SGK1 NOP56 SLX4 NME3 CRYZ NGF POGLUT3 DOCK2 CSRP2 CA2 NSMCE2 FAM20C PYGL USP3 E2F2 MAFB GJB2 PRSS23 PPP6R3 NR1H4 ATP2B4 PIEZO1 TTL ARF3 CTH PDHB EVL DOCK1 PAWR DPYSL2 DUSP14 TCF25 STIP1 YJU2B NKX3-1 GPX8 ZNF211 PCNP ZCCHC24 INSIG2 EFEMP1 ATP6V1G1 YTHDF1 NEU1 UBXN1 PARP4 H2BC11 BAG3 ZNF263 RND1 FLNB ZSCAN16 RAB6B ZRANB1 ELL2 SLC25A23 STX2 EEF2K H2BC21 RIOK3 MYLIP CENPF EIF2S2 SERPINB1 TCFL5 MAP3K6 NCAPD3 ABL2 ZBTB43 TUT7 AGGF1 SUPV3L1 SMYD2 HSPA4L CD44 ZNF143 HELLS HSP90AB1 PDXK RNF103 TXNL4B IARS2 ZNF232 ZNF416 SPRING1 ATG101 BIRC3 ARHGDIB PPP2R2A RAB9A BRAT1 FAM107B RPF2 BPHL RNF144A PLAT HES1 RNASET2 TAF12 LIPA TGOLN2 NEK6 ATP6V0D1 ASXL1 HLTF LRPAP1 TTF2 HAUS4 SH3RF2 LLGL1 DUSP1 INTS1 KNTC1 KANSL1 XPNPEP1 LPP RRAGC SLC3A2 UPF3B PAQR4 KAT2A DPY19L4 FRG1 GOT1 CPOX ATP6V1B2 SETX INTS6 SH3PXD2A ZMIZ1 SLC7A11 CNST PNMA8A ZFP36 KLF4 VIPR1 RRAGD TBC1D14 TRRAP FN3KRP KRT10 EFR3A CEMIP2 RAB40B LMCD1 ZNF669 OSGIN2 ADIRF ODC1 SCNN1A TENT5A NAPRT MCM3 CLK1 SIK1 PCYOX1 USP13 CYBRD1 NSMCE4A RIPK2 HPS6 ITPR3 DEDD2 ICMT COL17A1 DNAJA1 RFC4 NKTR RHBDD2 ASNS ALOXE3 RNPEP NTHL1 PARP10 TSC22D2 SLC27A1 ACOX2 CAPN1 PEX11B POLA2 MEX3B TMEM44 PRICKLE2 FADD ATG14 MRGBP STK39 SH3BP5L NMRAL1 FOXO1 H2AC20 ATP6V0B ENDOD1 PHB1 KLHL15 MCOLN1 CPD EPC1 TNFRSF1B SPC24 TAF13 AKAP17A SLC25A38 SCNM1 IFITM2 PSMB9 RPS7 ZNF467 TAP1 AP1S2 LIPT1 ACTA2 DHRS1 GBA1 PPP1R3C MCM5 CHST12 USP24 CAMK2G AGPS GLA GNB1 ARL6IP5 BACE2 CYB5R3 PIP4P1 FRAS1 CD14 SOX9 SQSTM1 DSN1 COL18A1 CBX4 AP1S1 EIF1B ALDH7A1 CDC50A CHMP1B SPAG9 PEA15 ASB13 APP ZFP37 FOSB ZNF23 PIK3R2 FAM133B RRAD KDM6A FLOT2 AKIRIN2 LANCL1 TUBB3 HSDL2 ZNF22 ECT2 HES4 EHD1 HSPA9 NAT14 ZNF395 ZNF77 SAT2 TBPL1 C2CD5 PNMA2 TFCP2 EPHX1 CCNYL1 ZCCHC12 OLFML2A FOSL2 VMA12 H2BC15 TRIB1 EIF1 COA5 RLF PFKFB3 LAMTOR1 MAN1B1 IRS2 DDX46 SOWAHC TOB1 IL13RA1 ABHD5 HSD17B4 NT5E UBE2Q2 GFPT2 PI4K2A ARL5B MAFF DYNLL2 CANX ABTB2 GATD3 SNAPC1 ACTN4 MCM6 MAFG MTHFD2 ADSL BUD31 TMEM175 SMAD3 UBA6 STING1 ZNF419 PELI1 ENTPD7 TYMS DVL2 PARP14 TUBB SCARB2 PARVA TFDP1 CENPE EFHD2 SAT1 MICU2 EHF PRDX3 MYH10 BOP1 TRIM27 GCA SMARCE1 BBS2 WDR6 TIGD5 FYCO1 TGFA PSMD5 BTBD2 KATNA1 PRTFDC1 SLC7A6OS ZNF622 CKS2 ABCB10 MIMS1 LONP1 KLF15 SLC15A3 SGSM2 CEBPB TMEM245 EP400 HADH PBK FOS ITGAV TARS1 SNX8 VMA21 ZNF627 NR2F6 XPOT IFNGR2 ARHGEF18 PLOD1 ASAP3 MLKL RIMOC1 TNFRSF10D GPHRB H1-2 TRIB3 NXF1 SNIP1 GNPDA1 RGS19 TAF7 BMPR2 TRABD TSEN2 TEX10 GANAB ITGA2 GMDS GCLM OPTN DDIT3 ITCH CALM3 UBAC2 PPP1R10 HSP90B1 ETV5 ARID4B SERTAD2 SORL1 FASN PDZD8 ICAM2 MCM10 FLCN PJA2 HACL1 KIFC1 RBL2 TUBB2A EIF5 LSMEM1 REST WDR36 PIP4K2C H2AJ HLA-DRA EGR2 RPL29 GTF2H1 RGS2 PIM1 ARIH1 PRPS2 DDX39A SLC25A37 SMNDC1 TMEM14A SAMD9L MKNK2 GTF2B VSIR MIDN ALKBH3 CAVIN3 IKBIP NABP1 NR4A2 VPS26C SLC66A3 SEMA4D SESN2 TRIM8 MYH9 ALDH1A3 ARRDC3 ZNF165 RMC1 RNF115 DPYD MGST3 E4F1 DCBLD2 RDH10 TUBGCP5 CREB3L2 PIM2 TBC1D9B XYLT2 CA12 PRPF3 COMMD9 CDC45 ZNF473 ESYT1 CENPB EGR1 DUSP5 ARL1 ATF3 RNF144B ZNF697 TOP2A GNE MCL1 ZNF816 ZBED8 ABCA1 HSPH1 LTO1 ZHX3 CRTC2 ARPC5L KDM3A CCL26 USPL1 CBLL1 ATRAID UBR2 NAIF1 H2AC18 FBXO28 MOAP1 SHMT2 ELAVL1 WFS1 TUFT1 CSRNP1 GEM SLC38A1 VAMP3 ATOSA ZNF227 UCP2 ASGR1 PRKCA MKX UBE2D3 QSOX2 MED10 CTDSPL CMBL MTHFD1 ARHGAP33 HBEGF CBLB SUN2 ADCY3 UPP1 BCOR PGM1 HEY2 LIG1 LAMC1 PUS7 NAB2 ASH2L LOXL4 RMND5A ATP6V1C1 HSPA6 CHAF1B RIT1 RNF4 MT2A SHB MBP PARP1 CWC25 GALK1 SIRT1 HSPB8 FOXC1 HTRA1 POLR3C ANAPC4 CDKN1C HEY1 RAB11FIP3 SLC2A1 SPINT2 HPS5 UBASH3B SRPK1 ZNF410 HLA-DMB GTSE1 ARNT2 H4C1 GRN TSLIG2 ZC3H12A TCP11L2 ARID5B ALDH18A1 ZNF324 TIPE1 WASHC2C AARS1 ZNF317 GINS2 DDIT4 TEAD2 HIF1A SLC35E3 SERBP1 PITHD1 H3C14 FAM91A1 AKR1B10 ESYT2 FAM53C MYOF CTSA TIMELESS TDG C3orf52 NARF SLC2A3 IPO11 PPP3CB LRP5 MPV17 GLCE CD99L2 ZNF484 YARS1 UBC CDKL3 ARID3B ANGEL2 GBP2 AP1M1 GMFB CSF1R CDCA7 RSRC2 TRIM25 H2AC21 RHOB FANCI ZNF35 XXYLT1 DNAJB1 CCDC106 TMEM160 VPS37B PLAAT4 TSPAN9 CEBPA PLCG2 CPVL STK25 PPM1D S100A4 HMOX1 GAS6 HELZ2 PLAU RBMS2 HSPA1B RAD9A GABARAPL1 ADNP2 ZNF383 GPD1L ZNF433 ILRUN SPIN4 FOSL1 TMED10 NPEPL1 SPHK1 STX3 ARHGAP22 EPDR1 IER5 MALL AVPI1 RHBDD3 DUT WDR81 CMTR2 NKIRAS1 PPM1F H2BC12 SLU7 SCD BRF2 RP9 EML3 C5orf15 EEA1 BRD2 DAGLB ACACA TMEM43 ZNF281 COLGALT1 CD82 SUCLG2 EPAS1 PELI2 ZNF184 COL6A1 STRADB LXN SLC25A10 PPARGC1A CFL2 CSNK2A2 IGFBP4 HLA-DPA1 TWSG1 MTMR11 TNS3 ZSWIM6 UBAP2 VPS51 MSH6 PNP SPRED1 ZPR1 SPINK4 DDI2 CAPN2 SERPINB8 RND3 ITGA3 GCN1 KLHL22 EIF4A3 SIPA1L2 ARPP19 SETDB2 EFCAB14 FBXO30 INTS3 RAB31 STMN3 CEBPG TAX1BP3 CCDC92 GSK3B ESR2 H3C13 F2RL1 SLC44A1 RNF169 SERTAD1 PAFAH1B3 PRXL2A MED26 MAPK13 RASD1 EHBP1L1 TXNIP MXD4 GADD45B MSRB2 RAB40C XBP1 TIMM44 ADO NPAS2 RSRP1 ASPM TIMP3 DNAJC15 CDK6 RRP8 MMS19 THUMPD2 H2BC5 RAB32 CLN3 GEMIN4 TBCD ZNF185 EID3 MAP1LC3B JUNB ZKSCAN3 RXRA TCTN1 PDIA5 SSR1 DOHH OPN3 B3GALNT2 HSPA1L CCDC59 ARF5 MXD1 MBTPS1 CLDN15 NRDE2 POLR2J PRAG1 NMU PLEKHO2 FNBP4 ZNF792 BEX2 AVL9 RAB30 ZNF358 PSMC4 MSLN FST ATP6V1D GATA2 HAPSTR1 COL7A1 PCID2 SORT1 TNFSF9 LRFN3 XPO5 PFAS ZNF45 CENATAC CAV2 NCSTN CDKN2AIP

Column: 12906_2021_3340_MOESM6_ESM.xlsx-Centrality_Analysis-Unnamed_21
Genes (93): PRKCA WDR25 BABAM2 ESR2 PTPRK SNX29 ST7 FAF1 RNGTT CRADD KIAA1328 NCOA1 SACK1H CLEC16A PLCG2 TBC1D19 SND1 TYW1B ACACB RSU1 ELAVL1 WDR70 ITFG1 CASK SBF2 LRBA SRXN1 GALNT10 FTO H2BC5 CUL3 GNAQ TRAPPC9 KAT2B NAV2 COBLL1 CDH1 RALGAPA1 COL4A2 ARSB CYP1B1 CTH DIP2C ATF6 PCCA FBXL17 ATP9A GMDS EXOC4 BCKDHB IMMP2L ELP4 LRRC49 CDKAL1 SLC39A11 NFIA MYCBP2 ADGRL2 SUPT3H LPP STAU2 PTPRG SMYD3 GULP1 DENND1A HNRNPL COMMD10 IL24 THADA KLHL4 SERPINB2 PTPRM MYO5A FARS2 RPS6KA2 DIAPH3 FAM117B XPR1 NAV1 AIG1 PDSS2 PRKCE UBE2E2 ARHGAP10 ATXN1 ZBTB20 COMMD1 MSRA FARP1 DOCK1 SLC1A3 CYP2S1 IL1B

Column: 12906_2021_3340_MOESM6_ESM.xlsx-Centrality_Analysis-Unnamed_25
Genes (325): PARP14 RFC3 RAB11FIP5 RND1 CKS1B TEAD2 TACC3 PFAS RASD1 CCNB2 GADD45A TOP2A PARP9 RRM1 POLD1 PEA15 RHOU MCM10 DCAF5 ZSWIM6 YPEL2 TMEM237 CCNB1 IFITM3 NCAPD2 S100A4 DNAJB1 RNF4 SLC3A2 MYB HMMR DUSP1 LSMEM1 ACACB MIX23 EXOSC5 YJU2B CPE SERPINA3 HMGB2 MDC1 TRIM25 SLC9A1 C2orf42 CHEK1 CHTF18 FOXM1 CDKN3 MELK TYMS KIF20A KIF22 HJURP NDC80 SLC27A2 TRIM68 FEN1 H4C5 BARD1 ABHD4 COMMD7 PDRG1 PRIM1 NUP62CL TXNRD1 IFI6 PTK6 COQ2 CENPN IQCN SERPINB8 HSPA6 GALNT12 CUEDC1 PLK4 MYO5A NFIX TIMELESS ASF1B MT2A BANP PTMA CENPU NASP SEPHS1 HERC5 GADD45G GLRX PHB2 RHOC GABARAPL1 GFRA1 MYC POLE2 YARS1 CEBPB ZNF329 HMOX1 OAS2 ABCC3 DHRS3 TAX1BP1 H1-0 SPIN4 PIMREG GAL BCDIN3D DUSP3 RAB34 MLKL CAD OIP5 IRS1 TTK EVL HNRNPL YPEL5 NUP188 IFIT1 RUMY4 SESN2 LYAR ACSL3 SQSTM1 ASPM SPSB2 MICA TPX2 KIF2C H2AC19 ME1 CDC45 RIOK3 ZNF622 CCNA2 RAPGEF2 S100P LASP1 MIS18BP1 RGCC CCNF ATAD2 DDIT3 FADS1 SLC48A1 CCDC174 OAS3 H4C3 UBE2T ZNF77 CDC7 SPC24 TUBB MND1 TTF2 RNASEH2A HELZ2 MCM6 DDIAS NEU1 LTO1 ID3 H1-10 HSPA1A ISG15 GPSM2 TXNIP ADA SKA3 ASNS BATF THOC6 TFDP1 TRIB3 ANLN SPDL1 FBL S100A8 EMC3 POLA2 GTSE1 TRAP1 CDKN1A CENPA UGDH STX3 MAP1LC3B CENPW PDZK1 IKBKG AURKA CDCA5 ISOC1 PBK LMNB1 KIFC1 DYNLRB2 FTL TUFT1 DSCC1 ESR2 LIG1 IPO4 APP CYB5R1 AFAP1L2 ZFAND3 EIF2AK2 TP53INP1 CCN5 HSPA1L RBMX RRM2 GCC1 TSPAN31 RMI2 SACK1D BUB1 KIAA0513 CENPK CKB RANBP1 FTH1 IFIH1 NUP210 MCM3 IFNGR1 NUPR1 MXD3 NUSAP1 ESPL1 RAP1GAP PHPT1 RGS16 CNTNAP1 ERMP1 CDK1 H4C8 DNAJA4 H2AC20 ISOC2 DNAJB9 BCAS1 CBR4 MIDN KIF11 E2F2 RIPOR1 FOXC1 PTTG1 ERRFI1 MXD1 SOWAHC SDCBP ECT2 ELAVL1 DHTKD1 H2AC18 PRSS8 MCM2 SAT1 UBE2C VEZF1 DLGAP5 MT1X SRM PKMYT1 NPM3 RHOBTB3 ESR1 ATP6V1E1 RHBDF1 CSRNP1 PRR11 MTHFD1 BEX2 DDIT4 GNGT1 STC2 FANCI LMNB2 AURKB AVPI1 KIF14 RBKS DENND11 NREP DYNLL2 NCAPG SRXN1 CTPS1 TIPIN TUBB2B TK1 BLM PRC1 TRIP13 PTMS MCM4 EFEMP1 MCM5 TICRR GMNN LGALS3BP CCNA1 SEL1L3 CEP55 TCF3 CENPF SLC7A11 EEIG2 SPRED2 ZFP36 DCUN1D3 CDCA3 AIF1L RAD51AP1 TROAP BCL2 KIF4A HSPA1B CLK1 PLSCR1 SUSD3 LSM7
